Paper: PMC4602237
Gene lists read by software from the paper's tables and supplementary files (Rummagene). Names were converted to human gene symbols, whatever the organism studied; row order is not kept.

Column: srep14994.nxml--Genes_Symbol
Caption: downregulated genes in the non-PCOS group compared with the PCOS group are listed in **Table 2**  The top ten upregulated and downregulated genes in granulosa cells of normal group compared with PCOS groupUpregulatedAOX1C1orf54SNORD59ATRIM22RN7SKANKRD36BENPP5SLC25A30SNORD21ALPK1DownregulatedDHX16FBXO5OR14C36PCOTHRPL4BCL2L15OR52E8GTF2H1OR5A2PTH2R
Genes (16): ALPK1 ANKRD36B AOX1 BCL2L15 C1orf54 DHX16 ENPP5 FBXO5 GTF2H1 OR14C36 OR52E8 OR5A2 PTH2R RPL4 SLC25A30 TRIM22

Column: srep14994-s2.xls-t-test_list-GENE_SYMBOL
Caption: Supplementary Dataset 1
Genes (217): ADAMTS8 ADH7 ADSS2 ALPK1 ANKRD36B ANO2 AOX1 ARC ARK2C ARL5A ARL8A ARMC2 ASB16 ASIC3 ATAD1 AZGP1 AZI2 BCAN BCL2L15 BDH2 BPIFB1 C11orf65 C1orf54 C5orf46 CACNG8 CCDC171 CCDC191 CCDC28A CDADC1 CDC42 CENPM CEPT1 CERS4 CFAP91 CHCHD7 CHRAC1 CMPK1 CNKSR3 CNTNAP5 COX6C CPNE9 CRTAC1 CRYZ CSMD1 CSPG4 CTF1 CTRB2 DCDC2 DEFB104A DGKK DHX16 DLG5 DNAAF19 DNAH14 DUSP21 DYNLT1 EEF1AKMT2 EEF1D EFCAB13 EIF4A2 ELAPOR1 ENHO ENPP4 ENPP5 ERVW-1 EXOC1 EXOC4 FABP12 FBXL2 FBXO24 FBXO36 FBXO5 FCRL1 FGFR1OP2 FLYWCH1 FSD1L FXR1 G0S2 GARIN1B GDF9 GLT1D1 GPR32 GRM3 GRM8 GSDMA GTF2H1 GTPBP3 HACE1 HID1 HINT3 ICA1 IGSF9B IKBIP IL12RB1 IMPACT INTU IQCK KATNAL1 KRT17 L3MBTL3 LAG3 LGR6 LHFPL4 LIN28A LRRC23 LYG2 MAP3K4 MAP3K7 MAPK8IP2 MARVELD1 MC2R MED4 MFAP2 MIP MORF4L1 MPO MUC13 MYH2 MYL6B NAPB NBPF10 NBPF15 NDUFAF5 NDUFS4 NEK3 NFATC2 NFYB NGB NLRC5 NPBWR1 NPDC1 NUCKS1 NUDT8 NXPH1 OR14C36 OR52E8 OR5A2 OR5L2 P2RY8 PABPN1 PCDH1 PCDH11Y PER1 PFKFB1 PHLDB2 PIGC PKP3 PLA2G4A PLPPR2 PNPLA5 PPIC PPP3R2 PPP4R3C PRPF18 PRR23A PTH2R PUM3 PYGM QTGAL RAB22A RABGAP1L RALGPS1 RASD2 RBM17 RBM6 RNF141 RNF182 RP2 RPL17 RPL4 RPL5 SBSN SDC4 SERPINC1 SGCZ SH2D4B SLC16A12 SLC1A2 SLC25A30 SLC35G2 SNX24 SPMAP2 SPP2 SRD5A2 SRP9 STAB2 STARD9 STK38L STKLD1 STRBP STRN3 TAL1 TBC1D15 TBC1D19 TCP11L1 TEKT2 TFR2 TK1 TMEM60 TNFRSF8 TRIM22 UGT2A3 UGT2B4 ULK4 VEZF1 VPS26A WTAP ZBTB17 ZC2HC1B ZC3H12C ZCCHC9 ZDHHC17 ZNF22 ZNF226 ZNF285 ZNF717 ZP3
